Paper: PMC11622538
Gene lists read by software from the paper's tables and supplementary files (Rummagene). Names were converted to human gene symbols, whatever the organism studied; row order is not kept.

Column: JIPB-66-2586-s001.docx-0-m6A_readers_in_animals
Genes (5): FMR1, HNRNPA2B1, HNRNPC, RBM45, RBMX
